Paper: PMC4997702
Source: Rummagene, which extracts columns of genes from supplementary tables. Genes are given as human symbols even where the study used another organism, and not in the table's order.

Column: 13073_2016_341_MOESM1_ESM.docx-0-gene
Genes (63): ADNP, AKR1C2, ANK2, ARID1B, BST2, C2orf42, CHD2, CHD8, CTCF, CTNNB1, DCAF4L2, DIP2A, DLX3, DNMT3A, DSCAM, DYRK1A, ELAVL3, FOXP1, GIGYF1, GLI4, GLRA2, GRIN2B, KATNAL2, KCND3, KDM5B, KDM6B, KMT2E, KMT5B, KRTAP4-4, MED13L, MFRP, MYH10, MYO1E, NCKAP1, NR3C2, NTNG1, NUDT4, OR10Z1, PAFAH1B2, PDCD1, PHF2, PLEKHA8, POGZ, PPP2R5D, PTEN, PTK7, RIPPLY1, S100G, SCN2A, SLC6A1, SLC6A8, SYNGAP1, TBL1XR1, TBR1, TCF7L2, TERF2, TSPAN4, TSR2, TUBGCP4, USP45, WAC, ZC3H4, ZNF555
